Paper: PMC9223656
Gene lists read by software from the paper's tables and supplementary files (Rummagene). Names were converted to human gene symbols, whatever the organism studied; row order is not kept.

Column: ijms-23-06454.nxml--Shared_Down
Caption: tip vs. veh. Worth of note, 31 proteins were found regulated in both comparisons (**Table 1**)  Shared proteins of treatments compared with the controlACAA1AIMP1ARHGEF1CMBLELOVL1GNG12IFIT2MT-CO2PDCD5PTENRPS25XRCC5SRP68 (up-regulated in tip vs. veh)
Genes (19): ADK, ALS2, ATP5PO, CLINT1, COPB1, CTTNBP2NL, DDX3X, DNAJA2, DYNC1I2, EIF2S1, LSM2, MYO1B, RPL15, RSU1, SRP68, STUB1, TIMP2, TPR, UFD1

Column: ijms-23-06454.nxml--Shared_Up
Genes (12): ACAA1, AIMP1, ARHGEF1, CMBL, ELOVL1, GNG12, IFIT2, MT-CO2, PDCD5, PTEN, RPS25, XRCC5
